Source: Rummagene, which extracts columns of genes from supplementary tables. Genes are given as human symbols even where the study used another organism, and not in the table's order.

Genes (7): PRKCA RPE65 GFAP GNAT2 CALB2 GNAT1 CALB1
Column: mv-v20-307.nxml--Protein
Caption: at room temperature. Primary antibodies were applied in blocking solution overnight at 4 °C (**Table 3**)  Antibodies for immunofluorescence on retinal cryosectionsCALB1CALB2GFAPGNAT1GNAT2GLUL (GS)PKCAPOU4F1 (BRN3A)RPE65VSX2 (CHX10)

Paper: PMC3955415
